Gene lists read by software from the paper's tables and supplementary files (Rummagene). Names were converted to human gene symbols, whatever the organism studied; row order is not kept.

Genes (582): SRD5A3, NDUFAF1, FTH1, TNFAIP8, BTG3, SLF1, PHB1, SURF4, SLC6A9, GK, CISD1, KGD4, NCS1, SRP54, ANXA2, PTMS, VASP, SLC16A3, POP1, GTF2A2, ICOS, CDKN1A, GNPNAT1, SNRPG, GCH1, HSPA5, PGAM4, VAV1, ABTB2, RAB29, KIF3B, EXOSC4, HBEGF, RGS1, ELOVL6, EIF4EBP1, ECE2, INF2, VLDLR, BAK1, LAG3, BCAT1, PPIL1, TWSG1, CPEB4, FNDC3B, CCT7, SHMT2, RANBP1, H3-3B, SDC4, CHAC2, SERPINE2, CCDC86, PKM, PLAUR, IER3, TMSB10, PPIF, ST8SIA4, CCR4, MAP3K8, LYRM1, TMEM65, ARPC5L, SLC39A14, TOMM40, TPX2, CEBPB, PIM2, EIF5A, SPHK1, DNAJA1, GALNT6, PSMD3, PSMD14, JUN, LIF, IKBIP, OTUD6B, IRF8, RBKS, CPD, NEDD4, GRPEL1, PPA1, HAPLN3, SEC13, ALYREF, METTL1, CSF1, TFRC, PDGFA, RAB33A, LGALS1, PTTG1, BYSL, DPY19L1, ESF1, IL6ST, NME1-NME2, IL17F, HPRT1, FERMT2, HOXB9, MAP3K20, TAF1B, NUP58, UPP1, EIF2B3, AK2, ETV5, AGK, OSTC, SGK1, CHCHD2, SLCO4A1, TRAF3IP2, PSMB5, GPR160, GNG2, ACOT7, SNX10, TPM4, PGAM1, CCL3L1, FKBP14, DNAJC25-GNG10, FKBP4, KPNA2, TP53INP2, MFSD2A, VDR, CKS2, TSHZ3, ACO2, ARID5B, MAPK6, LONP1, PUS7, ACVR1B, NUDCD1, GPT2, DDX21, RSL24D1, BCL3, PTGER4, INSIG1, C1QBP, LRRC59, CDYL2, PDK1, LDLR, PIM1, IL26, FEZ1, PAK1IP1, ARID3A, SPSB2, TUBE1, SEC23B, CTLA4, BATF3, BCL2, SLC7A5, NDUFV2, HMGB3, RBBP8, PFKFB3, YRDC, CYP51A1, B4GALT2, PIGW, VEGFA, TNFRSF9, TBX21, NABP1, SELENOI, NANS, POMP, ATP6V0B, BCL2L1, STIP1, KBTBD8, PGK1, MSC, TMEM217, HSPA2, AKR1A1, FBXO6, JMJD4, LYPLA1, PFDN4, TIMM10, MZT1, EPAS1, SOCS2, PSMB3, GBE1, RAP1B, WARS1, FICD, UBE2N, IFRD2, CDK4, SRM, JUNB, HYOU1, CHAC1, TTC7B, NUS1, YBX3, TNFRSF1B, IARS1, BATF, CTH, SRFBP1, SPPL2A, TXN, ICAM1, PSPH, HSF5, NLN, PSMC4, TMEM64, ODC1, LMAN1, NARS1, LTA, DUSP5, CD80, ENO1, SF3B5, BCL2A1, ATF4, ETF1, SRPRB, ADAM19, CSTF2, SAP30, RAPH1, RND1, EGR2, MYO1G, CD274, IL22, MANF, TLCD3A, GFPT1, ILF2, IRF4, IDI1, SLC1A5, TRIB1, METRNL, SOCS1, SLC29A1, ACTN1, PSMB2, MTHFD2, RELB, TUBA1C, EIF1, TNFRSF18, UFM1, SPTY2D1, C2CD4A, SUSD1, DDIT4, SCD, PSMD8, CCND3, CDKN2B, ADM2, PDCD1, LMNB1, TSEN15, SLC25A22, DPH2, ZNG1A, SESN2, HASPIN, ACTR3, CXCL16, HSP90AA1, SLC41A2, IER5, CTPS1, LARP4, PRDX1, GOT1, CCDC6, SNRPD1, FLOT1, SEMA4A, HK2, WARS2, HAX1, BZW1, NFKB2, CD69, PLEK, EHD4, PCK2, POU2F2, NDUFAF2, RNF145, DUSP6, RRBP1, ITK, TREML2, PRDM1, CD83, CCR1, ARSB, ADSL, SNRPB2, PSMD1, TIFA, EML5, SYTL3, SLC2A3, NPM3, IL12RB2, GOLT1B, CDK6, DNAJC3, UBE2S, THOC6, GPATCH4, CYCS, SPRY4, TNF, P2RY14, ARF4, CLPB, SPC24, ARRB2, NFE2L1, NRIP3, HNRNPAB, PMAIP1, CALU, BZW2, CISH, GNA15, RIOK1, IL23R, CLIC4, SMS, PSAT1, LYRM4, SEH1L, B4GALT5, TUBB4B, ULBP1, RGS16, FOXP4, SCML2, IRAK2, MMP25, UBXN8, FRMD4B, HSPA13, MYB, NFKBIZ, TAP1, RAN, SLC3A2, EPRS1, RCN1, TRIP10, BHLHE40, STAT4, LYN, CERS6, TAF13, TNFRSF12A, NDUFAB1, LRP8, TMED9, LGALS3, FASLG, GZMB, UTS2, ZFHX2, PSMC3, MKX, MTHFD1L, XBP1, RPF2, EIF2S2, HUWE1, POLR3G, PFDN2, TENT5C, ESPN, SLC7A1, NOCT, NFIL3, HMGCS1, ZNRF1, DNAJB9, NAMPT, TRIB3, NUDT15, ATF3, HPDL, PSMC2, ANKRD33B, RRAS2, BOLA2B, PDIA6, USP12, NSMF, CD40LG, VDAC1, PHGDH, OSM, BLM, ARCN1, HMOX1, CLIC1, NOP16, ETV3, XPO5, MMD, ESPL1, SAMSN1, BOP1, CCL20, TANK, SLC35G2, ATP2A2, SOD2, PTS, CCL3, SEC61G, EIF3CL, ZBED2, SLC27A2, CARS1, SELENOK, SLC16A6, SPNS3, SCFD2, UTP11, ZNF593, AARS1, FES, YWHAE, CYTIP, NOP10, GTF3C6, EBI3, ZC3H12A, PAICS, MAFF, BOLA3, EIF5AL1, MRPL13, TUBA1B, SEC61B, HOMER1, TNFRSF8, SOCS3, SH3BP5, SYP, ARHGAP31, CREM, ELOC, CCND2, SLC25A32, SEMA7A, SELENOS, KCNN4, MRTO4, MAGOHB, TARS1, TRAF1, PSMD12, SLC1A4, SLC31A1, LDHA, SDF2L1, TXNRD1, RBM8A, TRMT6, DUSP4, PHLDA1, GADD45B, EBNA1BP2, MYBL1, SBNO2, UBALD2, UCHL3, MRPL1, ANAPC10, YARS1, TRAF4, SREBF1, STX11, VARS1, FURIN, DAB2IP, DRC9, TBXAS1, SUB1, CRELD2, CALR, PNO1, CHPF, IFNG, EIF4A1, PMVK, SLC16A1, PARVB, CCT2, WDR12, NDFIP2, ID2, PSMB6, TPI1, GZMH, AGMAT, SPRED2, DCTPP1, CTSH, TIMM17A, TXNDC17, XRCC4, MAFG, MPDU1, MAPK11, SEC24D, TUBB2A, PRDX4, CDC6, SEC24A, NFKBIA, NFKB1, VCP, IL2RA, IL23A, ELL2, NFE2L3, TMEM208, SPAG1, ATP6V1C2, FOXP3, FABP5, AK4, INO80C, DESI1, CD226, ATP1B3, GDAP1, CD70, SLC4A10, ADPRH, PUM3, WIPI1, JAKMIP1, ZBTB32, SLAMF7, HSP90AB1, IL15RA, GTPBP4, TICAM1, STARD4, MAK16, SLAMF1, HSPD1, MIX23, CCT5, DOCK10, MYO1B, DNAJB11, PIM3, SATB1, GBP5, RDX
Column: 41467_2024_49186_MOESM7_ESM.xlsx-Innate_T_Cell_Signatures-MAIT_Cytokine_source1

Genes (663): IL10, AIMP2, NR4A2, DHX37, HELZ2, NCS1, DYNLT4, TOMM34, CYP27B1, CCL20, PSAT1, NOP56, PARK7, FES, CD200, ZFP36L1, AMN, AK2, TNFRSF10A, GPR171, HIVEP3, TUBA1C, RPL22L1, CHAC1, CSF2, KCNK15, EGR3, RBKS, LTV1, ACSL1, RAI2, GZMB, PLSCR1, NR4A1, RASGEF1B, TMEM70, XCL2, CCT2, NOLC1, EIF3J, RASD1, IRF8, ZBTB21, RPP40, NFKB1, LAG3, DKC1, DCTPP1, EIF4G1, CD40LG, HNRNPAB, TAGAP, PUS1, SEMA7A, MCOLN2, NTRK1, B4GALT2, PDCD1, DUSP6, CCL3, PLXNA1, OSBPL3, RHOG, BAIAP2, GTPBP4, SLC6A9, FRMD4B, CDK4, IL6ST, SLAMF7, RRAD, PPARGC1B, BCL2L1, CBLB, SNX9, HSPA8, CPD, DIMT1, UTP4, EHD4, EEF1E1, SUV39H2, HOXB5, NLE1, SLC25A22, POLR1B, SMN1, CTLA4, TNFRSF4, SRRT, POLR1C, DCAF4, NDFIP2, NINJ1, C2CD4B, NLRP6, SRM, SPRY1, ATF4, BRIX1, NDUFAF4, LAYN, RCL1, WARS1, TNFRSF13C, GNL2, HPDL, TFRC, ASNS, IL4I1, FABP5, RRP9, TESPA1, TP53INP2, SFXN4, SNRPD1, STAP1, PRDX4, MAT2A, SERTAD1, SLC25A33, PDF, POU2AF1, BOP1, DRC9, NCBP2, PPAT, SAMD4A, ACTN1, EIF4A3, YRDC, LARP4, KLHL15, GRPEL1, ACSL6, TRMT1, CELSR3, GNL3, MTHFD2, XIRP1, PIM3, PES1, CEMIP2, KSR1, TRIP13, SRSF7, NIP7, FURIN, TTLL12, IKBIP, TGIF1, VWCE, DUSP4, ID2, UTP15, IL23A, MAF, IL17A, LRRC59, PXDC1, CDC50B, SOCS3, HOXB9, SLC5A6, SRFBP1, BTG3, NFE2L2, CLEC2D, PEAK1, ZNF165, SMN2, PIK3AP1, PLEKHG1, KDM6B, CCND2, HSPA9, IL15RA, NAB2, GABPB1, IL2, EPOP, CCL19, DUSP5, RBBP8, CAMKK2, POLR1A, EXOSC4, POLD2, FOXP4, PITPNM2, AHCY, GIPR, ABCA1, ISG20, UBE2F, ACSL4, NME1, ATF5, MRPL3, PLK3, AGMAT, FOSL2, CSF1, TNFAIP8, IL3, WDR12, TNFAIP2, PAICS, TNFRSF18, SMOX, ADO, REM1, RRP15, SLC7A5, XBP1, HAPLN3, CKS2, SERPINB7, PRR22, SPRY2, AKAP13, LTA, ILDR2, ICAM1, AMD1, TSLP, ANKRD13B, IL4R, MRPS17, CD69, TIMM8A, COLEC12, TAMALIN, BYSL, H3-3B, CCT3, DNAJB5, IPO4, NOP16, ZEB2, BACH2, HEATR1, DPH2, SLAMF1, SLC7A1, TNF, DYRK3, HSPBP1, METRNL, DDX31, IL12RB2, RRP12, SLX9, TUBE1, IDO1, CRIM1, REL, CD300LB, IL2RB, NAMPT, RASSF5, PTPN1, PPA1, ZDBF2, HK2, SFPQ, CSRNP1, SRSF6, CD160, PNO1, MRPL32, STX11, RGCC, ATAD3B, CTH, ECEL1, IARS1, DUS3L, ZNF749, POLR3H, TPST1, DNAJB9, GBP2, CCDC86, NOL6, BAG3, PDHA1, SLC25A19, PUM3, MYBBP1A, GAREM2, QTRT2, TIMM23, SERBP1, PLAGL1, CD226, CCL4, CD38, PCK2, SEC61A1, HOMER1, VEGFA, SRPRB, TIMM9, NOC2L, ADAM19, FASLG, SESN2, TNIP3, NUDT11, GPSM1, B3GNT5, JUNB, NT5DC3, TARS1, LARP1, TRAP1, PELI1, CCR4, PAK1IP1, RILPL2, BIRC3, ETV5, EIF2S1, TAF13, SLC29A1, SPAG5, FKBP4, DHX33, PRDM1, KLRD1, SEMA4A, GEMIN4, ECE1, EFR3B, DDX49, IL21, RGS16, SLC41A1, DDIT4, ZNF593, RAN, CMC2, TRMT61A, OTUD4, TNFRSF9, COPRS, IFITM10, ZNF410, ANKRD37, IFRD2, RPS14, AP3M2, DUSP2, MRTO4, GEM, VMP1, CCT5, IL22, SIPA1L1, PSMA2, URB1, DCAF13, GPR18, PEX5, IL13, SHMT2, NETO2, SDCBP, SPAG1, ATAD3A, PGAP1, HOXB6, IKZF2, CHKA, RAB8B, NR4A3, CMSS1, ETF1, HSPE1, TRAF4, SNX8, KCNH4, RPF2, GPATCH4, EIF4A1, KPNA2, PNPT1, MCTP2, RSL24D1, WDR36, RORC, RHEB, PPRC1, DESI1, CCL18, H2AX, ZDHHC9, HAVCR2, SIAH2, NUDT15, NARS1, TNFSF9, EGR2, RIN3, IGFN1, DDX21, PDGFA, ICAM5, WDR3, UAP1, ARF4, PLEK, METTL1, POP1, GADD45G, TRMT10C, NFKBID, TIMM10, CENPN, KBTBD8, SMYD5, CDKN3, NPM3, LRRC8B, SLA, TWIST1, IL21R, ICOS, DCUN1D5, NHP2, HSPH1, DHODH, MYC, KCNK5, LAMP3, ZSWIM6, NOP10, SACS, ZBED2, IL26, DOT1L, TOP1, RIOK1, PGGHG, TOMM40, NFKBIZ, ITK, IER3, STRIP2, RAB27A, AREG, CCDC9, SLC2A3, STARD4, IFNG, IDH3A, NOCT, SLC27A2, MAP3K8, ZNFX1, ZNRF3, ULBP1, FAM184A, STAT5A, TLCD1, WDR74, RRS1, SERPINE2, ATF3, IL1RN, SIPA1L2, ACR, ATG101, EBNA1BP2, UTP6, GPT2, TDG, CPXM1, TFB2M, NLN, ARL5B, PPP1R15B, SLC39A14, PDIA5, NOP58, NRARP, NIFK, HSF5, NEDD9, POFUT1, CERS6, AKAP1, CLN6, VDR, URB2, FGFR1OP2, IMP4, HIF1A, KIF3B, RIOX2, MFSD2A, PMAIP1, RNF152, HMX3, CTPS1, PFDN2, DDX10, PRNP, TRMT6, SELENOI, SLC16A1, SLC3A2, SPHK1, CBARP, C2CD4A, PRELID3B, RRP1, CD274, NABP1, MMD, TRIM36, TSR1, WDR43, EIF5A, ARID5A, HSP90AB1, ATP1B3, JARID2, GLB1L2, SYTL3, PMM2, POLR1G, FUNDC2, PA2G4, FOSB, NOP2, CYCS, HECTD2, SLC1A5, FOSL1, TBL3, TMEM64, CXCL9, KLF9, ZBTB10, EIF5B, P2RX1, SLC43A3, PYCR1, OSM, YES1, IRF4, GPD2, FEZ1, GNG4, PIGV, BHLHE40, MAK16, SLAMF8, KLRC1, SAT1, SOD2, LRFN5, CD72, CTNNA1, GPR183, GRAMD1B, CRTAM, BATF, CCL3L3, WARS2, PISD, TBX21, TXNDC5, AEBP1, COA7, AGO2, LINGO4, IL2RA, SGPP2, PER2, TUBA1B, PGAM1, LIPG, TNFRSF1B, HSPD1, FNDC3B, BATF3, KLF16, BZW2, ISM1, EDARADD, MTFP1, HSPA13, ZC3H8, NANS, GADD45A, CD83, NIPAL4, ARNT2, BTG2, SNAI1, TAF4B, PELP1, C21orf91, IGF2R, SOCS2, NUP188, TESK1, CHSY1, HYPK, JUND, SLIRP, IL17F, RCN1, MALT1, ISOC2, PLAGL2, NFKBIA, POLR3C, SLC7A2, SLC24A3, BCL2A1, PRF1, SERPINB9, STEAP1, BEND3, DNAAF3, LIF, ABCE1, TMED5, UCK2, MTHFD1L, RDH10, STAT3, GNA15, STAU1, MRPL12, TRIB1, CDK6, NUCLEOLIN, CPA3, GZMH, ARHGEF2, KLF5, CENPV, PUS7, TNFRSF8, EIF3B, GRWD1, C1QBP, MAMLD1, TMEM88, ATP13A3, ARID5B, GFOD1, ODC1, ARMC6, FCRL3, PHLDB1, FCRLA, ASPNAT
Column: 41467_2024_49186_MOESM7_ESM.xlsx-Innate_T_Cell_Signatures-MAIT_TCR_source2

Genes (174): MAP3K8, IL12RB2, GZMB, HAVCR2, PYCR1, TRIB1, SHPK, FURIN, SEC23B, GNA15, MYO1B, DUSP5, TENT5C, FOSL1, DNAJB11, NDFIP2, CCL3, PDIA5, TFRC, MTHFD2, IDO1, HDAC9, TP53INP2, RPL23A, CCND3, KSR1, SELENOK, BHLHE40, NME1, PSMA6, CDH3, MT1E, TNF, CPXM1, LRRC59, PLEK, RAB29, CCL19, C1orf141, CCL20, RGS16, NFKBIZ, MFSD2A, HAPLN3, ADAM19, SEMA7A, ETV5, ODC1, TIFA, TNFAIP8, DDX21, SEC61B, GZMH, CD40LG, TMEM171, FEZ1, CYCS, LIF, TWIST1, BHLHA15, IGFN1, MXD1, IRF8, RPS14, TNFRSF8, IFNG, UBALD2, SEC61A1, STEAP1, FOXP4, KBTBD8, ICAM1, FGFR1OP2, DESI1, TNFRSF9, CPA3, TXNDC5, CHAC1, HIF1A, HSPD1, LAG3, IL2RA, SOCS3, CDC6, ICOS, FICD, WARS1, COX17, BCL2A1, RRP12, PDCD1, IL10, TUBA1B, ENO1, GPR34, TNFRSF18, GZMA, TNFRSF1B, IL21, PAICS, CALU, LTA, SLC35B1, MMD, SEC61G, HK2, ARNT2, PMVK, DCUN1D3, NAMPT, HBEGF, PIM1, IL26, RGS1, DUSP6, SELENOI, SLC16A1, C2CD4B, IL13, NABP1, SLC29A1, GAL3ST2, SURF4, SLC7A5, FOXD1, TRAF4, SLC27A2, RASD1, PSMD14, P2RX5, STIP1, DNAJA4, CSF1, RCAN2, PDE4A, MPDU1, GAREM2, EFR3B, CHPF, OSM, TUBA1C, IL11, CPD, ARF4, TAX1BP3, CD274, IKBIP, BYSL, B4GALT2, COLEC12, BAK1, BATF, MYDGF, IL17F, ACTN1, NCAM1, SLC7A1, FES, ZC3H12A, C2CD4A, NFKBIA, FASLG, CYTIP, TPX2, KDELR2, CTLA4, IL32, MZB1, IER3, NOP16, BLM, SYTL3, MAGOHB, SEC24A
Column: 41467_2024_49186_MOESM7_ESM.xlsx-Innate_T_Cell_Signatures-MAIT_Cytokine_source2

Genes (169): LRRTM4, TLR10, PCDHB16, CADM2, PTH2R, ITGB6, OR2J2, GHR, IL13RA2, GRM5, TPTE, TSPAN13, CALHM6, GPR6, CR2, CNR1, KCND2, ABCB4, IMPG2, NOX4, TM4SF20, MOGAT2, CCR6, CXADR, CHRM2, PCDHB15, PCDHA3, CD22, SLC6A15, FLRT2, LY9, LRRC19, TRPC1, GP5, KCNMB3, TACR3, OR12D3, MS4A1, ADGRL3, NPY1R, HRH4, GYPE, TRHDE, OR2W1, NT5E, F2RL3, KCNE4, CLDN8, SLITRK6, PCDHB14, JAM2, ADGRB3, ABCA8, GJC1, ROBO2, FREM2, HHLA2, IFNLR1, ARHGAP42, CXCR5, SCN3A, CHL1, HLA-DOB, HEPACAM2, PTPRR, CNTNAP3, TAAR2, IL5RA, TAS2R13, FCRL1, PCDHB10, BTC, SLC5A7, HLA-DPB1, BTLA, HLA-DMA, ADGRL2, PCDH10, PLD4, TMEM47, SEMA4B, POPDC3, OR11A1, CDH5, SLC24A1, LRP1B, HLA-DRA, GPR85, FCGR2B, TMEFF2, DCC, ADAM7, GYPA, FCMR, GABBR1, NLGN1, P2RX5, FCRL2, CD52, USH2A, PLPPR4, GPR87, CD180, CCR9, PCDHB8, PCDHB4, PLP1, CSMD1, PDZK1IP1, SLC26A7, SLC17A6, TMEM156, AVPR1A, SELE, HTR1E, CHRNB4, ASTN1, MC3R, OR1E1, PPP1R3A, GPR37, SLC12A1, HLA-DOA, ADGRF5, SYT2, SCN1A, LHCGR, EDNRB, PCDH20, NMBR, SLC30A10, JAM3, NLGN4Y, PTPRK, ITM2C, SSPN, FCRL3, GABRB1, GABRA5, SLC6A16, TRPC7, HEPH, PDPN, FCRL5, SLC13A1, ADGRV1, SLC44A5, EGF, CD37, CD79A, NRXN3, AGTR1, C11orf87, SGCE, CD19, CELSR1, CD24, ADAM28, TMEM100, CLCA4, PCDH9, CD72, NCAM2, UGT2A3, EPHA3, CD79B, CSPG4, CD200, HLA-DPA1
Column: 41467_2024_49186_MOESM7_ESM.xlsx-B_Cell_Signatures-B_cell_surface_signature_S2

Genes (218): TCF3, KANK2, TMPO, MKI67, DEPDC1B, H2AX, BLOC1S6, FOXO1, PRKAR2B, BRD8, MELK, UBE2S, GCSAM, GAS2L3, CDK1, H2AC11, FOXM1, H2AZ2, HJURP, PPP2R5C, SCRN1, SPA17, SGCE, FANCI, GTSE1, PEX5, CD27, TTK, PLK4, FAM241A, POU2AF1, TACC3, TJP2, DEPTOR, POLH, RUBCNL, HMGB3, ST14, RNFT2, CDCA3, CCND3, CCDC110, ANLN, CDCA2, TK1, ARLN, TUBB3, ARHGEF39, RABGAP1, MND1, CCNB1, CDKN3, PRR15, DEPDC1, CEP55, SLC30A4, KMT2A, APOBEC3B, TPX2, RNF144B, KIFC1, TOP2A, HMMR, MFHAS1, EZR, RUMY1, NEIL3, KNSTRN, PRC1, CENPF, SYBU, BUB1B, CDT1, GPSM2, LSM10, SUGCT, KIF23, RNF19B, SGO2, NCAPG, CYTH3, SLCO3A1, MME, NCAPH, CXCR4, RACGAP1, MXD3, RPS27L, FBXO43, WNK2, RAD17, ISG20, BACH2, ATAD2, ABCA1, MDM2, SEC14L1, STMN1, UBR5, RBFOX2, HES6, BCR, TMX4, OIP5, CENPA, BUB1, SGPP1, SACK1D, PSIP1, S100Z, NUSAP1, KIF22, ARL6IP1, SPDL1, TMSB15A, RGCC, SMC4, CDC25B, CFAP251, RAPGEF2, SAC3D1, KIF14, CARHSP1, TUBB4B, FBLN5, HRK, DSTN, CLIC4, ESPL1, DNMT3B, AICDA, PXMP2, CDKN2C, HAUS8, NUCKS1, FAM107B, H1-10, SNTA1, JPT1, ZNF385B, LPP, CRACD, ALOX5, BIRC5, APBB2, ASPM, KIF11, NEK2, KIF2C, TRIM59, DLGAP5, SPAG5, NCAPD2, SKA2, CCNB2, NDC80, CDC20, CKAP5, YPEL1, DNASE1, STK40, NUF2, IFT122, CDK19, CDKN2D, KIF4A, PGBD5, SSBP2, ARHGAP19, PAPSS1, TYMS, TERF2, TP53INP1, PSRC1, PTP4A2, TROAP, CHD7, PBK, CDC25C, KIF20A, CDCA8, SLC2A5, PRDM15, APOLD1, CKAP2, SMAD1, AURKB, ECT2, CCNF, SPIN4, PEG10, UBE2C, CEP70, AURKA, WASF3, OSBPL10, ATP6V1G3, KIF18B, CKS1B, CCNA2, PTTG1, STK38, ALDH7A1, ATP8B3, PIF1, SUSD3, CENPE, POU4F1, NDC1, SMARCA4, RRM2B, DCK, CDK13, KNL1, TAPT1, OAS1, TPD52, UBE2J1
Column: 41467_2024_49186_MOESM7_ESM.xlsx-B_Cell_Signatures-GC_DZ

Genes (201): MAPKAPK3, LMO2, METTL1, SPARCL1, NFKBIA, SYNGR2, SMAGP, LRRC32, SLC19A1, MDFIC, EGR3, PLAGL1, DHX33, RHEX, MYBBP1A, NABP1, PFAS, HLA-DOA, TRAF4, RAI1, PARP15, ICAM1, PLEK, PRDM1, NFKB2, MYC, MFSD1, HLA-DQB1, HSP90AB1, SUB1, GLDC, ADAM8, DUSP2, HACD2, TMC8, RAB3GAP2, HLA-DQA1, RHOBTB3, HIVEP3, MYO1C, SIGLEC5, CCL4, SYNGR3, NME1, TTC27, BTN3A3, PDGFA, SGPP2, VASP, ATIC, EGR2, AKAP5, NOC3L, ICAM2, TET3, IQSEC1, MRTO4, TLCD1, KDM6B, SLC7A6, CD44, RPF2, TBL1X, TAP1, HSPA5, IPO4, PRMT1, EGR1, NEDD9, CALR, BTN2A2, DDX21, CYTH4, BATF, TRMT1, HLA-F, DUSP4, TMEM161A, ARMH1, LY75, SLC17A9, GNL3, RGL3, FMNL2, GNG8, PAK1IP1, PDIA6, CAMTA1, EBI3, ABRACL, SNX11, CLN5, IER5, IER2, GPR183, SLC39A14, SLC35F2, SSTR2, CCL22, ITGB2, RRS1, JAM2, AKR1A1, GADD45G, PPRC1, ODAD3, SLAMF1, HES1, PUS7, BCAR3, SRM, ATP6V1C2, ZNF593, RCN1, PADI2, SAMSN1, RNASET2, POLR1C, DHRS9, PPAN, NFKBIE, JAK3, GALNT6, KMO, TM2D3, HDAC9, C1orf115, DUSP22, ZC3H12A, MAN2A2, NT5C3A, RSL1D1, WDR4, STAT6, SLC2A3, PDCD4, PASK, HSP90B1, PTPN6, HTR3A, ICAM3, LRRK2, CCL3, ADAT2, MACC1, IL4I1, TNFAIP3, FCRL5, BMI1, MKNK2, GMDS, CYTH1, NRIP1, SEMA7A, CIITA, MPEG1, AMIGO2, DDX31, NFKB1, HOPX, RSAD1, IRF4, DUSP10, MIOS, MAN2B1, MTHFD1L, BCL2A1, CREM, MVP, KYNU, BIRC3, PHACTR1, ESR1, HLA-G, ACKR3, ABCA6, MAP3K8, NOP16, NR4A1, IL7, GBP1, PARP14, FEZ1, CD72, NEIL2, CD40, CD58, LPCAT1, QTRT1, RBBP8NL, DIMT1, TTC3, SNX9, IL27RA, IFI30, RRP15, CD83, BATF3, POU6F1, TRIB1, NIPA2
Column: 41467_2024_49186_MOESM7_ESM.xlsx-B_Cell_Signatures-GC_LZ

Genes (37): FCGR2B, GJC1, LINGO1, CD52, SCN1A, TNFRSF13B, ABCA8, TACR3, ASTN1, TNFRSF17, JAM3, PCDHA3, EPHA3, TRHDE, NOX4, PTPRR, NLGN1, GLP2R, NLGN4Y, CXADR, CLDN17, GYPA, TAS2R10, OR11A1, NCAM2, CHL1, NPY1R, CADM2, ADAM2, ITM2C, CCR9, NKAIN4, GRAMD1C, SSPN, CSMD1, SORCS3, FREM2
Column: 41467_2024_49186_MOESM7_ESM.xlsx-B_Cell_Signatures-Memory_B_cell_surface_signature_S9

Genes (54): FCRL3, TLCD4, CCR6, BTC, TRHR, CD37, KCNJ16, CHRNB4, IMPG2, CDH5, PLPP5, GRM5, BTLA, TAS2R7, CD72, SLC38A11, CNR1, PCDHB14, HLA-DMA, GPR6, LGR4, GHSR, PCDH20, KCNE4, ITGB6, IL13RA2, CNTNAP3, GABBR1, CLCA4, SLC24A1, JAM2, CD200, OR1G1, PCDHB4, NRXN3, PCDHB16, KCNMB3, SELE, EDNRB, ADGRF5, TSPAN13, SLC26A3, MUC15, SMIM14, P2RY14, HTR1E, HRH4, GABRE, HHLA2, HLA-DOA, HVCN1, CXCR4, CALHM6, UGT2A3
Column: 41467_2024_49186_MOESM7_ESM.xlsx-B_Cell_Signatures-Naive_B_cell_surface_signature_S8

Genes (25): REL, LY9, NR4A2, PNRC1, SLC2A3, JUNB, ZNF331, TSC22D3, CD83, YPEL5, RPS29, DUSP1, BTG1, FOS, FTH1, RPS26, CD69, PPP1R15A, FOSB, NR4A1, MZB1, CXCR4, RPL34, EIF1, KLF6
Column: 41467_2024_49186_MOESM7_ESM.xlsx-B_Cell_Signatures-NR4A_activated

Genes (24): CHRM1, PLPP2, CAV1, ICAM2, CLPTM1L, CCR10, TXNDC15, SLC5A4, TMEM37, SDC1, DRD4, KCNG2, SLC16A14, KCNH1, TRAM2, KCNN3, HM13, SCARB2, GPR25, TEK, AMIGO3, GP1BB, KRTCAP2, SLC44A1
Column: 41467_2024_49186_MOESM7_ESM.xlsx-B_Cell_Signatures-Plasma_cell_surface_signature_S3

Genes (98): APPL1, PHF11, FCER2, ARHGEF18, NIBAN3, AFF3, PTGER4, SNX29, MFN1, FOXO1, NFATC3, PIK3C2B, ADAM19, SRSF8, OSGEP, NSD3, ARID1A, HECTD4, VAV3, FCRL1, KDM4C, ARL11, ZNF101, APOBEC3F, RASA2, APEX1, ITGA4, PARP9, SMAD3, ARNT, KDM7A, PTPN22, HVCN1, PHACTR1, IFITM2, SNX2, CEMIP2, BTLA, ABCB4, BCL11A, SAV1, NT5C3A, PIK3CA, USF3, DMXL1, CD84, SH3BP2, SLA, PPM1K, DUSP6, CAMK1D, NCKAP1L, RNF41, PDLIM1, MYO7B, S1PR1, UTRN, COL19A1, PRKCE, CHSY1, HMBOX1, C1orf162, SLC12A6, PIK3IP1, CD83, LARGE2, MYLIP, TRIM44, TSPAN13, RBL2, ZNF331, KBTBD2, STIM1, CHMP7, MAP3K8, SIDT1, APOBEC3C, ABHD17B, CD1D, WDFY2, ARL4C, JAK3, TREML2, CRTC3, RUNDC1, DGKD, RPS6KA3, MTHFR, SLC38A1, TAPT1, FOXP1, TTC9, CD72, SP140L, CR2, SFSWAP, NIPBL, MYADM
Column: 41467_2024_49186_MOESM7_ESM.xlsx-B_Cell_Signatures-Tonsil_Bm1_2_CD27-

Genes (72): MAP4, PSMB9, BTN3A1, ATP2B1, ACP5, TCIRG1, VAV2, NBEAL2, KYNU, AHNAK, PLEKHO2, ABTB1, ARHGAP25, EMP3, ITGB1, PIK3R5, ACSL1, TARBP1, PPM1M, RASSF1, ADAM8, TAP1, SEMA7A, CBFA2T3, SEMA4B, ST3GAL5, ZBTB20, DOCK10, ARID5A, CMTM6, CAPG, TNIP2, LRRK2, CYRIA, ITGB7, TNFRSF13B, AKAP11, MS4A7, IRF5, PREX1, MYO1G, SIGLEC10, EEIG1, CCDC50, IVD, ADGRE5, NLRC5, SLC75A1, SLC12A9, CD82, PLXNC1, ZBTB7A, IVNS1ABP, MIIP, RUNX3, EHD3, SLC4A7, ULK3, SP140, MYO1F, FLNA, SEMA4D, PTPN1, RHBDF2, SCPEP1, CDC42EP3, OAS3, TLE4, TNFRSF1B, PIKFYVE, ZDHHC14, RAB31
Column: 41467_2024_49186_MOESM7_ESM.xlsx-B_Cell_Signatures-Tonsil_Bm5

Genes (7): CD4, CD14, CD24, CD19, CD38, CD27, PTPRC
Column: 41467_2024_49186_MOESM8_ESM.csv--Antibody

Paper: PMC11167034 (part 3 of 3)
